Paper: PMC7842189
Gene lists read by software from the paper's tables and supplementary files (Rummagene). Names were converted to human gene symbols, whatever the organism studied; row order is not kept.

Column: NIHMS1647631-supplement-4.xlsx-differential_expression-Supplementary_Table_3_Table_S3_Human_snSeq_differential_gene_expression_and_gene_ontology
Caption: significance thresholds of beta > 0.1 and p-adjusted < 5.0 E-04 for further analysis (**Table S3**)
Genes (210): FTL ZNF148 UBE2G2 APBB1IP CGGBP1 PJA2 C1QC BLTP1 HERC4 SLC15A2 BHLHE41 BCL6 KHDRBS3 APOE ANOS1 CCK PGGT1B B2M MYCBP2 CD14 KANSL1 PGM5 CDK6 MARCHF1 MBNL1 C1QB CLK1 FAM13A ATG4C TFEC ST13 GLCCI1 H2AC6 ANKUB1 UTRN PNISR BAZ2B TBC1D12 MNDA MS4A6A LHFPL2 CST3 LPAR6 TNFAIP8 NRIP1 ZEB2 NBPF19 PLP1 VPS13C SLC9A9 LYST HNMT ATP2C1 ADAM10 NEDD4L ATF7IP PAPOLA TBC1D4 RPS28 ARL5A GAB1 MOB1B STPG2 H2BC18 TMEM176B HSPA1B FXR1 ABHD3 CARD8 SESN3 P2RY12 ATP10D FNBP1L PTGES3 TCF12 ITSN2 IRF8 STIM2 SRGAP2C HNRNPH1 SLC4A7 LILRB1 STX7 SNCA TMSB4X UBC DNAJB1 DNAJA1 CAST HECTD2 SNX3 APPL2 NEB MORC3 H2BC5 ATM NEK10 PHACTR2 HSPB1 DYNLL1 HSPA1A ALCAM UMAD1 IFNGR1 ZNG1A HP1BP3 FHIT DLEU7 VSIG4 ARHGAP5 TLE4 TLR7 CX3CR1 ANAPC16 METTL21A SEPTIN7 ATP11C ARL17B UBB PIK3CA TAB2 ITPR2 TBCK SPP1 HSPH1 CNTRL ITM2B VPS54 MGAT4A LRRK1 KIDINS220 N4BP2L2 EPS8 P4HA1 DOCK8 DDIT4 NR3C1 KANSL1L KTN1 SRGAP2B PKN2 CPED1 ARHGAP15 RAPH1 PICALM NAA16 SKAP2 ZNF292 SOCS6 TBC1D5 SORL1 C1QA LRCH1 FCGBP PHF14 CACYBP DMTF1 EMB UBE2E2 KDM3A ARHGAP20 IL18 PLCG2 SSBP2 LRRC37A2 P2RX7 SHOC1 SLC38A2 CHORDC1 CASP1 LPP RNF217 LEPR SCIN PLXDC2 HSP90AA1 SNAP23 RESF1 STOM CRYAB GNAS PRMT2 NIPBL DOCK10 PPID CTSS LY86 MYOF SHTN1 HIBCH SLC39A10 SENP7 CYBA DNAJC13 HNRNPA2B1 SH3BGRL SFMBT2 DTNA JAZF1 PPP1R12A SPECC1 PCM1 BLNK XPO1 EFCAB13 XRRA1 HSP90AB1 DNAJC3 RTN4 FER

Column: NIHMS1647631-supplement-4.xlsx-differential_expression-Unnamed_1
Caption: significance thresholds of beta > 0.1 and p-adjusted < 5.0 E-04 for further analysis (**Table S3**)
Genes (212): PLP1 APOE DNAJA1 DYNLL1 LILRB1 SORL1 TLE4 LPP ATP11C IRF8 CCK HSPH1 SSBP2 MYCBP2 ANOS1 SLC15A2 KTN1 TNFAIP8 PAPOLA CNTRL LRRC37A2 PICALM VPS54 LHFPL2 EFCAB13 BHLHE41 ALCAM ATG4C VSIG4 CASP1 PLCG2 CAST HP1BP3 SENP7 TBC1D4 SH3BGRL CLK1 SLC39A10 RPS28 PRMT2 KDM3A SHTN1 ARL17B P4HA1 STX7 MARCHF1 CHORDC1 ANKUB1 GNAS MYOF ARHGAP20 CX3CR1 H2BC18 SLC38A2 NRIP1 FYB1 CST3 LYST EMB VPS13C C1QA ATM ARHGAP5 ITSN2 APPL2 SPP1 HSP90AB1 PJA2 IL18 RAPH1 PTGES3 NEDD4L XPO1 MS4A6A PGGT1B MOB1B BAZ2B CYBA DNAJC3 SNAP23 PLXDC2 GLCCI1 HSPB1 SFMBT2 TMSB4X SOCS6 DMTF1 NEB ST13 FXR1 EPS8 BCL6 SLC9A9 ZNF292 LY86 PCM1 METTL21A LEPR B2M PGM5 HNRNPH1 SPECC1 PIK3CA HSPA1A CTSS STOM ARL5A KIDINS220 UMAD1 KHDRBS3 STPG2 HSPA1B NR3C1 TFEC NBPF19 SRGAP2B HSP90AA1 UTRN SRGAP2C BLTP1 BLNK LPAR6 PPP1R12A FNBP1L C1QB TLR7 ITPR2 MNDA FHIT SNX3 UBC MORC3 FCGBP CGGBP1 HERC4 NEK10 DOCK10 PPID PHF14 H2AC6 CACYBP ZNF148 CD14 PNISR ITM2B TBCK SESN3 PHACTR2 SHOC1 SCIN TCF12 IFNGR1 RESF1 RNF217 SKAP2 ANAPC16 NIPBL ZNG1A P2RY12 PKN2 UBE2G2 SNCA N4BP2L2 HECTD2 UBE2E2 TAB2 DTNA CARD8 MBNL1 DLEU7 WASHC1 UBB ADAM10 ZEB2 CRYAB HNMT MGAT4A RTN4 P2RX7 ATF7IP FTL DOCK8 C1QC APBB1IP TBC1D5 DNAJB1 CDK6 TBC1D12 LRRK1 ABHD3 NAA16 ATP2C1 LRCH1 DDIT4 SLC4A7 XRRA1 FER DNAJC13 H2BC5 SEPTIN7 JAZF1 HIBCH FAM13A ATP10D ARHGAP15 GAB1 STIM2 HNRNPA2B1 CPED1 KANSL1 TMEM176B KANSL1L

Column: NIHMS1647631-supplement-4.xlsx-differential_expression-Unnamed_8
Caption: significance thresholds of beta > 0.1 and p-adjusted < 5.0 E-04 for further analysis (**Table S3**)
Genes (73): SKIL SH2B3 NR4A3 RGS1 IL1B GNA13 TLN2 ADAMTS17 SNAP25 SPARCL1 MKNK1 COXFA4 G0S2 GPAT3 MCL1 LIMK2 RNASE1 KDM6B SIPA1L2 GPR132 PDK4 PDE4B CD58 SAT1 ST3GAL1 IRAK2 TNFAIP3 SYNDIG1 FTH1 CHSY1 RAPGEF1 MB21D2 USP53 NFKB1 CYRIA IL1A MALT1 RHOB PLAUR PABPC1 TSC22D2 HBB NR4A2 CREM CD83 NAV3 RASGEF1C MCF2L2 PDE3B ALPK3 PTPRM UCHL1 GLT1D1 CH25H CCNH IPCEF1 OLR1 ST6GALNAC3 MEF2C RAB3A NFAM1 B3GNT5 CD55 SLC7A5 TTYH3 SERPINE1 SRGN NR4A1 ID2 DNM2 CLU B4GALT1 HIF1A

Column: NIHMS1647631-supplement-4.xlsx-differential_expression-Unnamed_9
Caption: significance thresholds of beta > 0.1 and p-adjusted < 5.0 E-04 for further analysis (**Table S3**)
Genes (74): CD83 PABPC1 KDM6B NFAM1 SAT1 GPAT3 MB21D2 OLR1 RGS1 ST6GALNAC3 GNA13 MCF2L2 CYRIA MEF2C CREM ALPK3 COXFA4 PDE3B CLU SPARCL1 RASGEF1C PTPRM HBB FTH1 IPCEF1 CCNH PLAUR IL1B SERPINE1 NR4A1 UCHL1 TTYH3 NR4A3 HIF1A MCL1 PDK4 B3GNT5 NAV3 CD58 DNM2 TLN2 GLT1D1 USP53 SH2B3 RNASE1 ID2 NFKB1 SIPA1L2 CHSY1 SMIM35 MKNK1 NR4A2 TNFAIP3 SKIL G0S2 TSC22D2 IL1A SYNDIG1 CD55 IRAK2 ADAMTS17 RAB3A RAPGEF1 CH25H B4GALT1 RHOB SNAP25 SLC7A5 SRGN MALT1 GPR132 LIMK2 PDE4B ST3GAL1

Column: NIHMS1647631-supplement-4.xlsx-differential_expression-Unnamed_14; NIHMS1647631-supplement-4.xlsx-differential_expression-Unnamed_15
Caption: significance thresholds of beta > 0.1 and p-adjusted < 5.0 E-04 for further analysis (**Table S3**)
Genes (60): ITGAV EPB41L2 PRKD3 GSTM3 CEACAM21 GRID2 CHST11 CC2D2B LIPC SLCO2B1 SH3RF3 FCGR2B LPCAT2 WNT2B RASSF8 NLGN4Y MLKL SLC1A3 TBC1D14 STK3 SF3A3 TPK1 MMRN1 SLC2A5 NAIP IKZF1 ST6GALNAC3 WDFY2 SP100 CPEB4 IL6ST UTY ARHGAP25 VOPP1 IFI16 BMP2K SUCLG2 PBRM1 ST8SIA4 USP9Y DOCK2 NCK2 STAMBPL1 SUMF1 HCK PTPRJ EML4 KCNMB1 MEF2A KCNMA1 ARHGAP4 SPRED1 BACH1 TM6SF1 SPATA6 ESRRG RUNX2 TMEM163 KCNIP1 TG

Column: NIHMS1647631-supplement-4.xlsx-differential_expression-Unnamed_21
Caption: significance thresholds of beta > 0.1 and p-adjusted < 5.0 E-04 for further analysis (**Table S3**)
Genes (15): HPGDS RASGEF1B MAF GLDN IL6ST A2M MIB1 DDX5 INO80D BCOR ZBTB20 RPS19 HDAC9 CD81 RNF150

Column: NIHMS1647631-supplement-4.xlsx-differential_expression-Unnamed_22
Caption: significance thresholds of beta > 0.1 and p-adjusted < 5.0 E-04 for further analysis (**Table S3**)
Genes (20): MT-ND3 MIB1 MT-ND1 ZBTB20 GLDN HDAC9 MAF MT-ND2 INO80D MT-ND4 DDX5 BCOR RASGEF1B RPS19 IL6ST HPGDS CD81 A2M MT-CO2 RNF150

Column: NIHMS1647631-supplement-4.xlsx-differential_expression-Unnamed_28
Caption: significance thresholds of beta > 0.1 and p-adjusted < 5.0 E-04 for further analysis (**Table S3**)
Genes (227): TFEC CRYAB LEPR DYNLL1 LYST SLC9A9 RASSF8 GLDN TNFAIP8 CLK1 NAV3 IL18 DOCK10 EPB41L2 SLC38A2 PICALM CPED1 MOB1B NRIP1 KTN1 ATP10D NEB GNAS N4BP2L2 PKN2 BLNK PLXDC2 EMB NBPF19 MARCHF1 PJA2 ARL17B VSIG4 PAPOLA RPS28 SRGAP2C KHDRBS3 P4HA1 RASGEF1B CAST MYOF PHACTR2 SLC39A10 PPP1R12A ATP2C1 SNX3 DDIT4 MGAT4A SENP7 ALCAM PGGT1B EFCAB13 VPS13C UBC MORC3 HSPH1 ADAM10 DOCK8 PIK3CA IRF8 SRGAP2B FHIT PNISR ATP11C SNAP23 PTGES3 SLC4A7 B2M NEDD4L PPID NEK10 P2RX7 TBC1D5 ANOS1 VPS54 ARHGAP5 A2M PRMT2 IFNGR1 UMAD1 LILRB1 ITPR2 MYCBP2 ANKUB1 LPCAT2 SNCA DLEU7 FCGBP DNAJB1 ARHGAP15 BCL6 SH3BGRL ZNF292 SORL1 PHF14 SEPTIN7 PLP1 FAM13A NIPBL UTRN STOM PCM1 APPL2 BLTP1 CST3 BAZ2B MS4A6A PLCG2 DNAJC3 TLR7 HECTD2 DTNA SPP1 TAB2 CNTRL H2BC5 HP1BP3 DNAJA1 HSPB1 NR3C1 EPS8 MIB1 H2BC18 TLE4 PGM5 CASP1 LPP ST13 TCF12 STX7 MMRN1 ABHD3 TBC1D12 ZNG1A DDX5 CGGBP1 HSPA1B HDAC9 CX3CR1 C1QC H2AC6 KANSL1L SPRED1 XRRA1 HNMT SHOC1 LRCH1 CCK ZNF148 MAF UBB CD14 ARHGAP20 APBB1IP RTN4 FNBP1L LY86 DNAJC13 HNRNPH1 FXR1 HNRNPA2B1 SOCS6 CYBA SCIN RNF217 GAB1 LHFPL2 GRID2 SPECC1 HSP90AA1 SKAP2 SSBP2 ZEB2 TBCK ARL5A FTL BHLHE41 JAZF1 CTSS SLC15A2 HPGDS C1QB APOE FER HSP90AB1 RESF1 CACYBP HIBCH ATM MBNL1 ITM2B KDM3A KANSL1 KIDINS220 UBE2G2 IL6ST RAPH1 UBE2E2 HERC4 P2RY12 HSPA1A ATG4C SESN3 METTL21A DMTF1 SFMBT2 MNDA C1QA LPAR6 CARD8 RPS19 TMEM176B STPG2 LRRC37A2 TBC1D4 STIM2 SHTN1 CDK6 LRRK1 TMSB4X NAA16 ANAPC16 ITSN2 GLCCI1 ATF7IP XPO1 CHORDC1

Column: NIHMS1647631-supplement-4.xlsx-differential_expression-Unnamed_29
Caption: significance thresholds of beta > 0.1 and p-adjusted < 5.0 E-04 for further analysis (**Table S3**)
Genes (230): HP1BP3 ARL5A PLXDC2 A2M ATM SLC15A2 FER CHORDC1 PHACTR2 SPP1 DOCK8 CRYAB HNRNPH1 ANOS1 CX3CR1 SFMBT2 METTL21A PJA2 KHDRBS3 DTNA HERC4 KANSL1 CD14 DLEU7 TNFAIP8 APBB1IP PPP1R12A NEK10 MIB1 DDX5 TBC1D12 WASHC1 DNAJC13 NEB NBPF19 PLCG2 SH3BGRL SORL1 ALCAM GRID2 RAPH1 ATP11C GLDN FYB1 PKN2 TLE4 RNF217 B2M UBC ZEB2 RPS19 VSIG4 PNISR HDAC9 STIM2 SOCS6 XRRA1 NAV3 MYOF HSPB1 FHIT CYBA TLR7 NR3C1 FTL CTSS APPL2 CARD8 SEPTIN7 HSPH1 FAM13A DMTF1 CCK CAST TFEC C1QA PRMT2 RASSF8 N4BP2L2 LEPR STX7 EFCAB13 MS4A6A DNAJC3 NAA16 PHF14 BLTP1 C1QC PGM5 LY86 ZNF148 HECTD2 P2RY12 CGGBP1 ITSN2 TMSB4X BAZ2B FXR1 TBC1D4 CST3 ARL17B KANSL1L MYCBP2 PCM1 LPAR6 STPG2 STOM BHLHE41 MAF H2BC5 PAPOLA EPB41L2 LRCH1 DDIT4 C1QB KDM3A ATG4C FNBP1L EPS8 LHFPL2 H2AC6 PICALM ATP2C1 HSP90AB1 FCGBP PPID ABHD3 ADAM10 SLC4A7 SESN3 P2RX7 SNCA UTRN VPS13C MARCHF1 TAB2 NIPBL RPS28 SPECC1 MBNL1 SLC38A2 ATP10D SNAP23 MMRN1 NRIP1 HSPA1B DYNLL1 MNDA RTN4 CDK6 ANKUB1 DNAJA1 LRRC37A2 ZNF292 MT-ND3 TMEM176B SRGAP2C ARHGAP5 HNMT EMB DOCK10 HPGDS HNRNPA2B1 PIK3CA PTGES3 SHOC1 VPS54 DNAJB1 RESF1 ST13 GNAS RASGEF1B HSP90AA1 ZNG1A CACYBP SLC9A9 P4HA1 TBC1D5 CPED1 UBE2G2 BLNK NEDD4L UBE2E2 LPP ARHGAP15 GAB1 CASP1 ITM2B KIDINS220 MGAT4A H2BC18 SPRED1 ANAPC16 PLP1 TBCK ITPR2 ARHGAP20 IL6ST PGGT1B APOE IFNGR1 HSPA1A IL18 UBB LRRK1 MOB1B BCL6 HIBCH LYST IRF8 SLC39A10 SHTN1 LILRB1 KTN1 SRGAP2B SSBP2 MORC3 CNTRL SKAP2 UMAD1 SENP7 JAZF1 XPO1 GLCCI1 SNX3 CLK1 ATF7IP LPCAT2 SCIN TCF12
